Paper: PMC8465916
Gene lists read by software from the paper's tables and supplementary files (Rummagene). Names were converted to human gene symbols, whatever the organism studied; row order is not kept.

Column: biomolecules-11-01279.nxml--Gene_Chromosomal_Locus
Genes (8): COL9A3 COL9A1 COL11A2 COL1A2 COL2A1 COL1A1 COL9A2 COL11A1
